Source: Rummagene, which extracts columns of genes from supplementary tables. Genes are given as human symbols even where the study used another organism, and not in the table's order.

Genes (14): CNTNAP2, APP, NRG1, NPTXR, L1CAM, CHL1, NCAM1, NLGN2, NLGN1, CD44, EFNA2, CDH2, NLGN3, ICAM5
Column: v1.xml-Table_1-Synaptic_protein

Paper: PMC9117472
